Source: Rummagene, which extracts columns of genes from supplementary tables. Genes are given as human symbols even where the study used another organism, and not in the table's order.

Genes (1456): ASIC3, SGCG, NLGN3, UCHL1, SNAPC1, AP1M2, PIR, MYO1E, PNPLA7, GPM6B, HMGCR, LIN28A, PLAU, PTK6, GRIA4, SYT12, SYT17, OBSL1, NUMBL, RAB17, TUBA4A, ADRB2, KIAA1549L, AP1AR, EGR2, PARP3, ME1, AQP3, RAB40B, LONRF1, LRRK1, SIK1, GPR87, LRRC10B, DNAJC22, POPDC3, CDH18, CORO6, PABIR3, UTS2B, CYRIA, JUNB, CIMAP1B, CYP51A1, RCN3, CDK6, ECEL1, PDE4B, PRELP, DACT1, MEOX1, PDGFRB, ETS1, HFE, CACHD1, F2R, NFIA, TLR3, PTPRM, PLEK2, LRRC8D, ZNF365, BMERB1, BHLHE41, TSTD1, RBM20, HSH2D, SPI1, HSPA6, BMP4, ITIH4, MED15, DHCR7, MICAL3, KCNT2, KIFC2, TAFA2, KDM3A, MYH11, RHBDL1, PLEKHA2, PDLIM4, GPSM1, ZNF462, ACTA2, DLGAP1, SCN9A, THBS3, LPIN3, RNF24, CHAT, DHRS2, COL1A1, DDR1, EPHB6, WNT9A, SERPINE1, MACROD2, IGFBP3, CACNG8, ZSWIM6, H2BC18, ZNF385B, RTN4R, CES3, PLA2R1, SDC4, TAGLN, ERVV-2, CARD10, UAP1L1, GLS2, HMGCS1, NCEH1, TNK2, STAMBPL1, SPINK6, PCDH7, TBX6, ARHGEF40, PCYT2, DSP, CGNL1, BAHCC1, HMCN1, GPRC5A, CALHM3, C1R, PCOLCE2, ETV4, NQO1, EXT1, VAV3, MXI1, SERPINB2, NR2F1, BMP1, IRF2BP2, RBP1, MATCAP1, SLC37A1, JUN, ABCG2, IGIP, C11orf86, LTB4R, HSD17B7, TOM1L2, ASNS, SMAD3, HABP4, CARNS1, RP1L1, GNRH1, HOXC5, MNS1, PKD1, PLCD1, KRT6A, CREB3L3, PCSK9, MTMR11, DRC11, MAML3, FADS2, SP140L, IFNE, CDKN2D, GOLGA8B, EPDR1, PPM1E, RUSC2, MGAT4C, SOX6, KLHDC7B, ICAM4, LMO2, CNNM4, SV2A, IL18, PCDHAC2, OSTN, PLXNA3, PPARG, ACSS2, CD52, RNASE4, LRRK2, PANK3, LAMP3, PTH1R, AMOTL1, NT5E, PRRX1, ABCB1, TMEM74B, ANKRD18B, SFRP5, PCDHB14, PHLDB2, NOTCH1, AFAP1L2, PRRT2, PSD, BTG2, ADAM22, DNMT3A, INHA, ITGA2, ARHGEF4, NPHP4, KCNJ3, MYO10, FAM89A, MTCL1, ATAD3C, SPATA13, SLC44A4, PIK3IP1, MUC1, PYCR1, PCDHAC1, HR, CRH, NPIPB5, SHOX2, NHSL1, ZNF669, TINAGL1, SORBS2, NRIP1, CRABP1, COL11A1, KCNN1, ABTB2, ANKH, TJP3, KDM7A, FILIP1L, PKD1L2, HOXC9, LRRC37A3, GOLGA7B, GBP1, CPLX1, ACKR3, BTBD6, SLC38A10, RASGRP3, AQP1, CPE, PTX3, BICDL1, RAMP1, CXCL14, MDGA1, TPPP3, ARHGAP22, EPGN, KANTR, SPOCK3, CDH7, CRIP1, CRELD1, TMEM158, ACOT1, NR4A1, GAMT, S100A2, CA7, TMEM145, MYLIP, GRAMD1B, CST1, SEMA6B, DDX3Y, TUBB4A, NFIX, CLU, PCDHA11, HOXC4, SYTL1, PPP2R2C, NOXA1, EREG, MFAP5, DAGLA, RBM24, SAMD9L, CA9, S1PR3, PLEKHA7, DPYSL5, IL16, EEIG2, HCK, LCP1, DSG3, NRG2, ERVH48-1, HOXA10, HIF3A, ARRDC4, SPN, LSS, LAPTM5, PPP1R1B, NAV2, FBP1, CTSH, PNCK, MMP14, POSTN, TNNI2, ACSS1, FOSL2, ZNF385A, SERPINB5, IDI1, NTS, TGFBI, AGAP9, LURAP1, HK2, GALNT12, FAM174B, SEMA4B, DPT, MMP2, HAND1, PLAAT4, GLDC, SLC25A33, SOX18, ZNF160, SLC6A12, ADAMTS3, SPSB4, ADAMTS20, ATP1A2, CCPG1, BTBD8, DRC3, ARHGEF25, ADAMTS2, SEMA7A, HRH1, NYAP1, HCRTR2, NPIPB4, UBA7, SELL, COL26A1, FIBCD1, KCNQ5, ADAMTS10, PCDH9, RAB20, MPP3, POPDC1, BMP2, ATP2B4, DSC2, LYNX1, BNC1, SUSD2, TRAK2, BDNF, ZMAT1, INAFM2, RAB26, SLCO4C1, CBLN3, UBE2E2, LIN28B, GK, UPK3B, KLF2, TICAM1, PRPH, BGN, SNCA, MYH1, CYBB, KCNE3, SUOX, GSN, THBS1, ELL2, MGAT4A, IDH1, ABCD2, NID2, LAMA3, BST1, PLEKHG4, ADGRL2, MYO15B, NFE2L3, MAP1LC3A, SCARF2, CUBN, PTGDS, KDM6B, TYMP, ZNF185, ZDHHC8, RSRP1, XKR9, ZDHHC11, AVPR2, DCHS1, PDGFD, FST, CILP, YPEL3, MMAB, SRRM5, CD34, LPCAT2, ABCB6, SLC35F2, PHETA2, COL13A1, SEMA3B, SCD5, TRPV3, TNFAIP3, MBOAT1, CDK18, BASP1, IGFBP7, ABCA4, PADI1, MYH4, CCDC88B, STON2, DGKA, CNNM1, ELK3, SPINT1, ACTG2, RSPO4, DENND2B, FSTL3, CKB, TNS1, COL7A1, ACAT2, TNFRSF25, LRMDA, PHGDH, FBXL8, LIPG, ANO8, SEMA3A, PTPRB, LRRN4, HMSD, VAV2, ALDH4A1, CCDC9B, SLIT3, TRDN, RAB33A, ADM, HACD4, LRRC32, ANGPTL4, PLAAT5, AMDHD1, TNFAIP2, NRCAM, HILPDA, TNIK, CLCF1, INPP5D, PER2, ABCA1, CDC42EP2, DDX60L, UCN2, KITLG, EBP, NFATC2, RDH10, F3, AEBP1, HHIPL1, SOX7, REC8, SPART, LRP5, RHPN1, RORA, NDST3, PTAFR, LAMC2, ICAM1, GPR63, TMC4, AIF1L, GGT5, HAPLN3, NEURL1B, CLMN, PPP1R3G, FGFR4, HPCAL4, DLEC1, CLVS2, AMOT, NR0B1, LMO4, LURAP1L, NOVA1, ELF4, ZMIZ2, THSD7A, RHO, PLXND1, FHOD3, ERCC6, GALNT6, SLC2A4, SOX4, GRIN2D, EFS, DCST2, MMRN2, CYP24A1, SULT2B1, BSN, MFAP3L, CDC42EP5, TSPAN2, FSCN2, SPEG, ABI3BP, ZNF333, TEX15, SACK1A, IL1RAPL1, MTCP1, SLC50A1, MST1, GOLGA8N, SCML1, KLRC2, MGAT3, FZD2, ST6GALNAC3, TBC1D4, CDH13, GRIA3, IGFBP2, GALNT13, CFAP99, ARL4A, STK32A, NMT2, PIP4P2, NEUROD1, GARIN1A, TFPI2, XDH, DUOX1, SETD6, RPL10L, CST4, JAG1, ZFP36L1, NYNRIN, KRT16, CXCR4, SRGAP3, ELMO3, CSF1R, DACH1, DSC1, HOXD9, C5AR1, PNPLA3, IGDCC4, LTBP2, PLXNB3, DNAH7, PCDH15, EFNB1, IGFBP6, GRAMD1A, HSPA1B, TXK, ADAMTS19, TMEM170B, ADAM19, POTEM, SPRY1, ARC, DGKI, PDLIM2, PELI1, GCA, PRODH, GRIN3A, PTPRH, TXNIP, AXL, SMAD7, PRSS56, CAPN12, QPRT, CRIP2, MTFR1, NOTUM, PREX1, ACSL4, EPAS1, SECTM1, ALDH1A1, PTGFRN, TCIM, CD74, OTOL1, RAPGEF3, ATRNL1, AP1G2, DSC3, TWIST1, LY6D, GPC3, CCDC80, RGS2, MICAL2, CADM1, FKBP11, ABLIM3, ALOX5AP, KLHL1, PIK3C2B, HOXB5, TTC21A, PLCH1, EFHB, BMP7, MT1X, FBXO41, ITGB8, NDRG4, ERG28, TRPV1, COL17A1, FOS, TTLL3, ITPRIP, ARAP3, TSPAN15, STAT5A, DPEP1, GLI2, LBH, GCAT, MAP6, KCP, STXBP5, CDH9, GNAT3, SOST, CRACR2A, AGAP2, PLXNA2, P2RY2, TRABD2A, SLC13A5, DCBLD2, LENG8, LAMA4, REPS2, RNF43, FDFT1, OTUD1, STING1, PDGFRA, LPAR5, TMC5, FABP5, SPARC, ETV7, CSF1, POU2AF3, SYNGAP1, SLC9A5, HDAC7, GGT7, MFAP2, EZR, VTCN1, CCDC85A, RBP7, GAD1, KIFAP3, HSF4, DAB2, ZNF670, ZBTB18, RIMKLB, ARHGEF3, KLF9, TRIM22, HLA-G, PC, FBN2, HOXD8, FOXO6, WASF3, ENGASE, EPOP, MELTF, DISP2, DOK3, P4HA2, SSC5D, RAB31, CA11, FOXO4, CCBE1, SLC18A3, ATP1B1, DBI, PLD1, GRHL3, CDON, MAF, HACD1, TMEM53, MVD, PMAIP1, SLC43A2, ANKRD37, FYN, LAMC1, TRIM46, JMY, NLRC5, RUNDC3B, MBNL2, SRPK3, ROBO1, KRT5, CHPF, SCARA3, FUT9, LDB3, ALS2CL, NR4A3, ADAMTS15, JAM3, PDZK1, CAPRIN2, PGF, PRICKLE1, VWDE, PDXK, HLA-F, MVK, AQP5, F2RL1, RASSF5, COL18A1, KREMEN1, CREB3L1, ART4, ADAM23, SLC22A15, POTEI, MAPK15, S100A1, ZNF836, PCDHA10, EGR3, NRROS, IFI16, B3GNT7, MSMO1, GLRX, GABRP, SEMA6C, FIGNL2, HOXA13, EGR1, CHI3L1, ANK1, CFTR, TMEM229B, PRR5L, ASZ1, GATA3, HOXD4, DUSP15, PTGS2, CDH3, SYT1, GNG11, FHL2, OTUB2, FSTL1, TMEM120A, TBX1, SRGN, LUZP2, NEIL1, RYR1, MAT1A, SLCO4A1, TP53I11, ARFGEF3, TRIM29, ENO2, ADAMTS7, PRKAR2B, ST6GALNAC1, TIMP3, HOXD10, ADGRG1, NOL3, GLIS2, PNMT, DENND3, POTEF, SGK1, TCN1, SPTBN5, GPAT3, NECTIN1, ADGRA2, THAP7, MSLN, PODN, LHFPL6, NPIPB3, LDLR, WSB1, SP6, ADAT3, BCL6B, UNC5C, HLA-B, RILPL2, ANO7, SERINC2, FGF11, THSD4, TSC22D3, WDR90, PLEKHH1, COXFA4L3, ARG2, CATSPERQ, CYGB, ROR1, TBX19, RHOB, NDUFB9, ASIC4, ZBTB46, SLC49A3, C11orf96, DGKG, RPS6KA3, CST3, PCDH10, SLC33A2, MYOC, TWIST2, C1QTNF6, LYZ, RASGRF1, KRT7, MLIP, BCL2L11, ALOX5, MYH13, INKA1, CLCNKB, RIN3, INAVA, OXCT1, EPHA6, NUAK2, FXYD4, THBS2, TTC32, SPON1, L1CAM, KCNC3, WWTR1, DNASE1L2, C20orf204, CYBRD1, ZFHX2, LGALS7B, SLC2A10, TMEM97, ZMIZ1, RUNX3, SLC25A29, PRSS23, LAMA5, MATN3, MFSD2A, NDRG1, STK36, KRT14, MYO15A, EIF4E3, PCDHB16, RNF157, PTPRR, NFATC4, TTBK1, PTPRN, S100A9, SNCG, TFPI, PSAT1, MXRA8, ANKRD1, SNX33, RCAN3, PTPRQ, LNP1, GPR160, PLCL1, HAPLN1, PIK3C2G, SYNPO, ACE, CHST11, RHBDL3, NCOA7, SPON2, ANGPTL2, AICDA, SKAP1, B2M, SIGLEC5, SLC16A6, CCSER1, PPP1R3B, CYP4F12, OXTR, LTK, OTOGL, IL12A, MRGPRF, RHOBTB2, CST5, CADM2, IVNS1ABP, TPM1, IGF1, OSBPL7, MNMIP1, ELOVL4, AHNAK2, ABCC3, DHCR24, MAFB, AMT, FSD1, SOCS2, SLC26A9, SPEF2, SLC19A2, MICA, SEMA4A, TRAPPC3L, INPP1, DSG2, ESPNL, MYH6, SLC2A3, MACC1, S1PR1, S1PR5, PFKFB3, PPP1R13L, LRRC43, ANKEF1, PLEC, SKIL, PABPC1L, LPAR1, PTPRE, VGLL3, ADGRL3, OLFML3, MRPL48, MYPN, AGTPBP1, KLRC3, RBPMS, RERGL, RSPO3, ASPN, GJA1, SMAD6, SLC7A8, TSPAN1, GPR20, GPRIN2, IER5, LMNTD2, CYP2J2, COA7, NID1, NECAB1, UNC5B, BTN3A3, NR1D1, OSCAR, CD200, COL9A3, ARHGAP29, DPH6, ANKZF1, SLC12A7, GRIN3B, LSM1, PALLD, HHIPL2, EPHB2, KRT17, FAM222A, MST1R, DUSP23, ADAMTS4, EDN2, SLC4A3, RNF213, KCND1, SLC23A3, NOG, SHANK3, PAPPA, SRPX2, CSRNP3, C10orf105, ERO1A, ACCS, ITGA3, COBL, FBN1, PYM1, FAM117A, CALHM5, FOXH1, MRC2, FAM241A, QSOX1, TCF4, RIMS1, SCNN1D, PLCB2, ARRB1, BMP6, PDLIM1, USP43, DAPK2, SERPINI1, C6orf132, OTOF, CSPG4, ACTC1, IRS2, ADORA2B, SPTBN4, ITGBL1, AIFM3, TMEM253, JCAD, ITGB6, VANGL2, NES, GPR137B, FGFR3, TINCR, RNF150, S100P, AREG, ZSCAN5A, ENTPD8, CNTN1, MUC16, TRPM4, HSPA1A, ANKRD18A, GABARAPL1, SPP1, EPHA3, FGF18, KCNH7, FSD2, GOLGA8A, CCN1, BDH1, ARHGEF10L, GLRB, SLC12A3, CLDN4, SLC2A6, TOR4A, AASS, TSPOAP1, ANXA8L1, ASB4, BIK, DUSP1, OLFML2B, P2RX6, H2BC26, TNFRSF8, DEPTOR, ITGB4, NPIPB11, SC5D, STARD4, EDN1, CPXM1, ABHD6, LRP1, LTB4R2, PTPRC, LRFN5, FBLN5, GAL3ST4, PKIB, DUX4, PTPRZ1, VEGFA, TEAD2, KIAA0040, ADAM33, GGT1, PRSS12, TLE1, CCNG2, ZBTB47, HOXD11, ADARB1, GIGYF1, SPARCL1, EFNB2, CELF2, ANKRD23, CACNG6, WNT2, IL17RE, IGFBP5, LDHB, DEF6, SLC18B1, RBM47, MAMDC4, SCN5A, SQLE, UBE4B, ZMAT4, PLEKHG5, APOBEC3D, CREB3L2, AP1S2, FOXD1, ZNF804A, RAC2, CBS, BICD1, ZNF827, PFKFB4, RHPN2, CD36, KCNG1, C8orf88, MGST1, USP18, CDH19, DUSP7, ARHGEF26, FAM184A, SFRP1, ZNF362, RIDA, DPYSL3, SH3RF3, CPT1B, PFKP, RUNX2, JAKMIP2, CCN4, CYP1A1, PMEPA1, PCDH18, FLRT3, KIRREL1, CREG2, BAIAP3, FAM171A1, KIT, SHROOM4, PRSS53, SLITRK3, EFEMP1, HPDL, TAGLN2, ELOVL7, TUFT1, COLEC12, CENPW, FADS1, MAP3K14, ERICH2, ISOC1, NCKAP1L, PAQR6, BRINP3, MYH3, PCCA, LGALS12, ZNF704, CLCNKA, CD109, RIPOR3, SPECC1, CDH10, ADAMTS6, ALPK1, FAT1, LGALS9, PADI3, SCD, SYT10, NSDHL, SP110, COL12A1, FBXO27, PCLO, HYDIN, SCARF1, TRANK1, TTC39C, MMRN1, DUSP16, SLITRK5, MMP16, SUCNR1, NOS2, COL6A3, PXDC1, DES, KRT9, INHBB, COL4A6, LRP4, LOX, APCDD1, NR3C1, LRP2, SEMA3E, MPC2, C12orf75, ELOVL6, ETS2, LYPD6, PTK7, ARHGAP33, CAMK4, UQCC2, SLC16A7, PTGES, ABO, S100A3, MISP, NFIB, B4GALNT4, PPM1M, SERPINB7, TNFSF10, FRMD4A, HLA-C, PPP1R3C, TP63, STC2, MFAP4, WNT3, ECM1, HOXC10, PODXL, CARMIL2, COL6A2, FGFBP3, DPP4, ANO5, DPP7, CILK1, RNF208, CEL, CPEB2, ALCAM, RND3, EDIL3, ELF3, CTSS, KLF7, WHRN, STRC, SOX13, CRABP2, CAPN3, CCDC88C, ALPK3, PGPEP1, ATG9B, SLC9A4, ESRP1, RASSF3, LOXL1, CST2, OLFML2A, GJB3, ADA, POLR3G, METRN, CHAC1, SNAP91, STK33, SMPD3, FRAS1, CFAP251, MCHR2, TSKU, CYB5B, HSPG2, SFRP2, GBP2, KRT19, RAI14, ANPEP, COL16A1, FN1, IDO1, PCSK5, FOXP1, CDH1, COL4A1, PLEKHG4B, RSKR, INSIG1, NRBP2, PADI2, TMEM52B, DLG4, ANXA8, KRT13, SACK1B, RIC3, LIMK2, TMEM38A, GSTA3, MAP3K8, SLC2A1, IL27RA, ATP2B1, MYO5C, CLEC1A, ZFP36, BIRC7, PGD, ACTA1, TBX15, MYH2, COL5A1, CD44, ZBED2, PHLDA3, RTKN2, NOX5, P2RX5, HOXB9, GBP3, DIRAS1, LGR5, SYT11, KCTD11, BHLHE40, AMH, TNC, CYP2S1, NCMAP, CDC42EP4, ACTN2, COL27A1, NBEAL2, TRIB3, DMTN, CFAP54, LIMD1, GPR132, FAP, LHX8, ACTR6, TCIRG1, MMP9, HOXA5, CHST3, MYORG, HIVEP2, IDUA, VIT, PLAUR, HOXD1, SVIP, PABIR2, WNT10A, FIGN, NPR1, ADRA1B, SLC7A11, HOXD3, BCAT1, INSIG2, SLC16A14, CPXM2, FOSB, HGFAC, RELB, HSPB7, KRT15, SLC6A8, ZAP70, FDPS, RALGDS, ANKRD29, MAP1LC3C, ACLY, LTBP4, CDS1, STRA6, TRPV4, EFNA1, HOMER2, ZBTB20, CELF6, STRADB, GRM2, GPC4, XG
Column: 41598_2021_83662_MOESM5_ESM.xlsx-Sheet1-Table_S4_Organoids_vs_PDXs_in_late_passages
Caption: Supplementary Information 5

Genes (2341): CPNE7, SORL1, NEB, F2RL2, FZD7, THTPA, DNAJC1, SMAD7, RAB20, EPPK1, SYT7, RAPGEF3, ADGRE1, HOXD11, PITPNM2, ANKRD44, ADAM12, KRT24, SMAD1, GPR137C, NTN1, SYNPO, MYH14, FPR3, OSMR, HSPG2, KCNIP2, PKP2, KRTCAP3, MBNL3, PLSCR4, MGAT3, RUNX1, KLK8, SHISAL1, RAI14, BATF, PLEKHG1, SERPINB7, CERS3, SYT8, LFNG, CST4, CACNG7, SOD3, FDCSP, EFHD2, RAB27B, SYNGR3, FN1, NFE2L3, PUS10, PMEPA1, WSCD1, TMEM238, CLDN16, UPK3BL1, CDH10, LAP3, GABRA3, ANGPT2, UTP20, IGFBP6, KCNC3, CPNE4, GRIP1, DCAF8L2, ZNF215, ROCK1, TRIM29, PARPBP, VWA5B1, AGFG2, ZC3H12A, ZWILCH, AADAC, IFI27L2, ADA2, C1QL1, ARNT2, CHRD, DUOX1, ASZ1, NDST3, KLHL3, NACC2, FOXN3, ZNF425, GART, FEZ1, IVNS1ABP, NCOA7, ACY1, FADS2, SUCO, IL4I1, THEMIS2, LMNB2, NR5A2, CALML3, MAP3K8, SIX1, ITGAM, HEG1, XPC, GAS1, PCDHB9, PHLDB2, MOXD1, POM121L2, SPRR2A, CD36, JAG1, LCP1, PMP22, FLRT1, MAMSTR, HGF, IMPG2, GAMT, NDRG2, VSTM4, RIPK3, SERPINA3, ENOX1, CALCRL, UNC5B, HAUS6, CPXM1, NSG1, CYP1B1, ACTC1, SLC6A8, TNFSF8, DAPK1, KCNJ14, HSPBAP1, EDARADD, CAMK1D, PLD3, IMPA2, ZSCAN31, PIEZO1, NACAD, KRT23, RBBP8, SLC4A8, CORIN, LMX1B, CSF3, MLPH, PERM1, KCNJ15, NTSR1, SOX18, RTEL1, C1R, COLGALT2, KRT1, ARHGEF26, C1orf226, EML4, EDAR, ARL4C, RXRA, CDKN2B, NUDT15, CXCL8, CARNS1, BAHCC1, FOXC1, FGFBP2, OPN3, PHGDH, SPSB1, CXCL10, FUT8, TYRP1, CENPT, GRIN2A, BID, CHPF2, KIF26B, PLP1, KCNE4, GLIS3, DUSP8, TEC, GADD45A, CIBAR2, CASZ1, WDR72, TTC22, DRAM1, APH1B, HOXA3, FXYD4, OTOF, ZFHX4, CXCL9, CRABP1, FGFBP1, TRAPPC8, RNF125, GBP3, CALD1, P3H2, OTUB2, ERI1, DPYSL3, SLC10A7, RBM11, ALDH1A1, SLC1A6, TMEM79, RHO, ELMO1, IRF1, CLCN4, IGIP, MAPRE3, NMU, PPP1R14C, SFRP2, COL16A1, HDAC7, USP51, PYM1, IL6R, FYN, PKP1, NEFL, SLC39A2, LDOC1, CPLX1, RDH10, HOPX, HTRA1, SLC22A17, GDPD1, PCED1B, HLA-F, RHCG, ST3GAL1, CAMK2N1, SDF4, CPA4, ADGRB1, MAMLD1, GINS4, SLC60A1, COQ8A, FAM9C, PTH1R, TRIM2, CCBE1, GSTM2, SFRP4, PLA2G12A, BAMBI, FLT3LG, PLOD3, RTP4, RNF144A, HLA-DPA1, FAM178B, PCDHGB6, CNTNAP1, MAN1B1, NKD2, PDE12, SPARC, TIFA, GLI3, GPR37L1, ANOS1, FOXD3, PCDHGB7, CDK6, SELENOM, DGKE, STK26, SLC45A1, CSDC2, PTPRR, TMEM196, BOD1L1, BLTP2, ASPRV1, CHKB, CERKL, TGFB3, EGLN3, IVL, KLF9, CDH22, AP1M2, IRF7, PNPLA3, NR4A1, PTPRB, ART5, IGFBP4, CLDN6, ATP10D, ARSJ, CRB3, CCR1, SERPINE2, SLC46A3, MYBPH, EXT1, AP3B2, HSF4, B4GALNT1, DIRAS1, GGT5, HSPB3, IL1A, OLFM2, CCNO, CAPRIN2, MEI4, LSM3, CCDC34, RGS11, PI15, SNAP91, COL28A1, CDH13, BRI3BP, RECQL, PRSS23, LOC728743, SLC16A9, SGCB, WWTR1, RAMP3, CKS2, SHANK2, SHOC1, NPDC1, DNAH5, MICALL1, ARHGAP20, TMEM26, KLK5, SLC4A7, SOX2, ADGRL1, STRIP2, TTC7A, ETNK2, HLA-DPB1, CH25H, BFSP1, CXCL6, SLC5A12, TCEANC, CHD5, PEG3, DPY19L1, ORC1, BORCS6, LRRC32, RFX4, STARD5, GPR132, TSNAXIP1, ABHD4, HES2, PHLDA3, CDHR1, ARHGEF9, BMP2K, RASA3, DAGLA, CGREF1, CYFIP2, CCL5, SCUBE3, SOBP, GIMAP2, TOMM40, ITPR3, HLA-DRB1, LAMP3, SLC29A2, CHI3L1, SEMA4A, ZMYND15, PPP3CA, RILPL2, SLC38A1, SLC9A9, TCF7L1, FAM135A, HPSE, GJB6, WFDC5, ECM1, MTCP1, SUSD5, TGFB2, LEPR, PITPNC1, BCAS1, COL11A1, MIB1, TYMS, TBL1X, TMC7, SOCS2, TTYH2, SYT10, NPR3, PCSK1N, P2RX6, CSTF2T, SP9, SH3YL1, CD99, PCDHB6, HSPB2, CCN2, PARM1, TRIB2, CADM4, WNT7B, DEPDC1B, ABCG1, WNT5A, SLC38A2, ARHGAP42, RMDN2, CTSO, ADGRV1, GPRIN2, ITPKA, GLRX, TNFRSF11B, DHRS9, LENG9, DYNC1LI1, NPR1, SERINC5, SLC12A2, CCDC3, KRT79, TBC1D14, NEK2, GPR158, SOST, IGFBP5, MAD1L1, XKR5, MDK, SMS, TEAD3, ARHGEF6, SFMBT1, PTCH1, SACK1F, PLAAT2, ISM2, TAGLN3, OSGIN1, OSBPL8, RAPH1, PRUNE2, KCNMB1, NXN, THRB, ID2, RASGRP2, ARHGAP40, COL1A2, FANCD2, ASXL3, HLA-C, HLA-B, VAV1, PMFBP1, SLITRK6, SRGN, NR6A1, MATN4, CFH, FOXL1, GLS, PLD1, B4GALNT4, PHYHIP, OLFML1, FGD4, CYP7B1, NOL3, POPDC3, CXCL2, COL26A1, SKAP1, MMP15, CILP2, SEH1L, PRSS22, CD47, WNT5B, NNMT, SLC7A8, KLB, CD177, NFIX, NHS, FAM171A1, JAG2, STK32A, SACS, C9orf40, DGAT2, KLF15, ALDH4A1, BMP1, C11orf87, ANO7, PCDH1, ZNF469, PABIR2, BTC, PTPN7, LAPTM4B, FNDC10, SOX21, NUDT8, IGSF9, LYN, RIN2, ELOVL5, SPTBN2, TCF7, ATP2B4, MAST3, ZBTB18, RTN1, BUB1B, TM4SF4, RASA2, WDR91, HACL1, PLK1, DBNDD2, ZEB2, GGT7, CHLSN, TLR5, PDGFRL, SSPN, KSR2, SMPDL3A, BACH2, ATP10A, RHOV, BCL11B, PRKDC, CDH3, AMBN, ITGA10, KRT8, KIAA0232, NECTIN3, PCDHGB3, PPP1R1B, OCA2, TMEM191B, MDGA1, CDH8, FOXL2, IGFL3, FYB1, MACROD2, DDO, ZNF827, KRT4, PCDHGA10, TNC, CYP4B1, AFG3L2, PRKCB, PLTP, FSIP2, HUNK, SCN8A, VGLL2, MCM4, ADAP1, PRSS35, TMTC1, ADRA2C, APOA1, SOCS3, SLCO6A1, CRELD2, KRR1, MYO1E, MANBA, TLE2, DENND6B, ANXA2R, WNT2B, FSCN2, HCAR2, MAPKAPK3, ACVR1C, CD244, C12orf75, FHIP1A, APLN, TNFAIP3, ABCA12, CRYAB, RASSF4, LOXL1, OC90, ISG20, CCDC152, PDZK1IP1, NUDT4, PPP1R3G, HTR2B, FDXR, ANKLE1, CXCL5, SGO1, P3H3, RAB32, PTPRE, FZD6, LDB3, RAB33B, WNT2, NLRP1, PPM1J, STARD4, ACHE, DOK4, MEIS1, GATA2, BCL6, ABO, SLC4A4, PSORS1C2, DSC3, IGF2BP1, INHBA, AVPR2, SEMA5A, PLCH1, GREM1, LHFPL6, TNFRSF8, PACRGL, SUSD3, SGMS2, WIPF3, USP46, VANGL2, EEIG2, FSTL5, VCAN, PACSIN1, CHODL, RUFY4, TM2D3, LYZ, PLA2G4F, EPN3, FOXH1, CXCL14, FXYD6, E2F5, SPATA18, TIAM2, LRRC34, ARSI, HOXA2, DMKN, G0S2, MST1, ADAMTS19, DAPL1, UNC5A, PGGHG, CCDC146, MAT1A, SCEL, TRIM69, NEUROD1, IGFBP7, FAM20C, CSAD, NECAB2, CD109, MAFB, TLR2, GPR176, SPRR1B, ANKRD28, RFX2, DLL1, SPARCL1, HOXD9, DUSP23, CLMB, PLCB1, IFITM10, MAL2, ELN, ZNF862, METRNL, L1CAM, LGALS7B, BLCAP, ABCB1, CLIC4, TMPRSS15, SCN4B, GIPR, CKM, AKR1C2, SMURF2, POC1A, PABPC4L, RGS4, SMARCC1, LARS2, FGL2, KLHL31, C2orf66, NRIP3, PROM2, GNAT3, ARRDC3, RARRES2, GPSM3, PLEKHG3, APLP1, HLA-DRA, PCSK6, SEC16B, MYOM1, SDK2, CLMN, CXCL1, ZBTB7C, ATP1B1, SOSTDC1, PRR7, WFDC2, MECOM, ZFP2, SSC4D, SLC25A10, MAP2, TSPAN2, C1S, IRF6, ARL15, SMCHD1, FTH1, PSG5, SDK1, HSD3B1, VWF, ENPEP, EVPLL, ZNF732, TOX2, PCDHGC5, HOXA1, PRR5, LAMC3, BLM, AJAP1, NTRK3, NCCRP1, S100A16, FAXDC2, PLPP3, FGF12, DIO2, EHD3, DNAJC22, RAP1GAP2, MAP1LC3A, LIN28A, GMNN, WNT6, PAPSS2, ALPL, FAM229B, S100A13, MAP1A, DUSP9, PRRT1, SETD6, TTLL4, FABP7, PCDHB7, UHRF1, SH2D3A, CES2, HCAR1, SACK1C, EDA, GRHL1, CSMD3, NFATC1, B4GALNT3, TP53AIP1, CDC42EP4, IGFL2, SCPEP1, ACTL10, GPR155, SLC6A15, EFNA5, FAM53A, FIBCD1, EFNB2, ZNF703, SUSD1, GBA1, DOCK5, ZNF492, SLC1A3, FAT1, SLC44A5, ADAM11, THBS2, PBXIP1, CXCL12, AICDA, TNNT2, RBP7, ADD2, MYH11, MXRA7, POLR2J3, ZNF540, C3orf52, TKT, TTK, EBF4, C14orf132, SLCO3A1, FOXA3, CELSR3, RHOBTB2, CYP26A1, HLX, DNAH6, FGFRL1, GSG1, MEX3B, CFAP300, AGER, LBH, CDC50B, SPRN, ANXA8L1, CSTA, POLR2J2, B3GNT9, SSBP4, CNTNAP3B, SHROOM4, RAB25, LAD1, SMARCD3, SEC31B, MSLN, MRTFA, S1PR2, KIF5A, KCNK3, LAMB1, MAP7, LHX9, GPR55, GATA4, FST, CPPED1, TMEM125, TERT, FOXO6, CHST11, MPP7, PRKD3, PRSS8, NECTIN4, AFF2, FZD10, PRR16, NLRC5, EGLN1, TTN, LRIG3, HMGA2, RNFT2, PTPRZ1, RAPGEFL1, KIAA1755, ZMAT3, CALB2, SH2D3C, PNMT, YES1, ADGRF1, SLC2A13, ZNF775, ENKUR, RAB40B, SLC7A7, RAB30, NEURL1, CARD11, GCG, PEG10, GPX2, CCDC50, EEF1E1, PLEKHN1, ATRNL1, KIAA1217, UST, DDX60L, TRIM17, SLC17A8, PRR9, NUDT11, IGFBP3, FBXL16, TMPRSS13, BDH2, CBLN3, ABHD12B, ADAMTS17, SCG2, EPDR1, KIT, SH3BP4, DISP1, KLF11, RPRM, ENGASE, RXFP1, UBD, CPAMD8, PIK3C2A, ACVR2B, HECW2, HOXD1, HPRT1, SEL1L3, COL6A2, NRCAM, ETV4, EGF, ASPG, HLA-DRB5, TFAP2C, SLCO1A2, RAC3, STN1, UNC13D, MXRA5, MATN3, HOXC6, SECTM1, CAMK4, NOTCH4, C1QTNF12, PBLD, KLHDC7A, CKAP5, DNAJC15, HSPB8, ATG16L2, ANKRD34A, TIAM1, SEMA3E, PRKCG, ATXN7L2, ACOT11, RPS6KA3, CCRL2, TNFSF4, CRYM, CASP1, CCT2, AADACL2, LGI4, TAGLN, AIMP2, FOXN4, REEP2, PBK, PRAC1, EGR1, DSG2, PCDHB14, N4BP2L1, CLASP2, CLDN9, PODN, CLDN10, HHAT, ASIC4, CSN3, CHP2, OLFM1, SLPI, COL23A1, NPAS4, PDE2A, SHROOM2, KLHL17, GPNMB, TMEM98, ZNF717, TTYH1, FOSL2, PDLIM5, COMP, HSD17B1, CDC20, PTN, ICAM5, LGR4, NHLRC1, SERPINB11, NEURL3, VASH1, AGMAT, SH2D4A, FOXL2NB, ADRB2, INSR, RACGAP1, SMIM10L2B, SIRT4, C1orf116, PLEKHA2, CIMAP1B, MMAA, LRRFIP1, ENTPD8, FOXD2, NPTX2, ARRB1, ADGRF4, ALOX5AP, APCDD1, TRIM36, LCK, PLEKHA8, PRKAA2, HES6, ST6GALNAC1, PDZRN3, DNAH10, ANKRD18B, RAB28, DUOXA1, ITGA2B, EGR3, CXCL16, TRIM9, ZNF750, S100A5, NLGN3, ERMAP, USP1, CAPN7, STON2, ANKRD65, TNFSF10, IKZF2, RPL17-C18orf32, CD83, VSIG10L, FAM110A, LSP1, PRKCD, PODXL, TMPRSS11E, SLC39A14, MYOM2, RASSF3, SUSD6, EREG, NAPG, SLC12A3, SMAD9, ZC4H2, LAMA4, SPART, TH, SIDT2, ASCC3, NMB, MCC, MOSPD1, TGFBR3, IMPA1, RGCC, CAPN3, C14orf39, CTTNBP2, PBX1, PIP4P2, TBX19, STXBP5, LYPD6, BCO2, MYO10, ADORA1, HS3ST6, TLE4, PLSCR5, COL27A1, TNFRSF19, FRZB, MMP16, MUC3A, PCDHGA4, PLXNB1, DPY19L2, GALNT1, OBSCN, ITGA11, PANX2, HPGD, TTC39C, VWA2, GCLC, EML6, ANGPTL5, SYN2, TWF2, GFPT2, FAP, IGSF3, ST3GAL5, FREM2, ACSS3, TMPRSS4, PTPRF, H2BC11, C16orf54, B3GNT3, EVA1A, MARCKS, RHPN2, IL18, XAF1, PRR15, CTSD, ABCA13, FGF3, PTPRQ, DYNC1I1, NR5A1, SLAMF8, SCYL2, ZIC2, PLA2G4E, CCDC184, LONRF3, TRPM6, ZBP1, RBPJ, TRIM7, DLX6, PRXL2B, MOB3C, BLACAT1, FUT2, PFKFB3, MAMDC2, KYNU, SLC43A3, ENC1, AGA, ICAM1, CST6, ECE1, EFNA1, XCL1, SMPD1, TOX3, CD99L2, BTG1, MRPS28, VPS37B, FMO3, CFAP144, MYPN, PAX9, IL1RN, CCDC51, BHLHE40, DCBLD2, FAM110C, CCNYL1, FAM151A, PNMA3, GAS7, PRR36, C22orf23, NUPR1, CENPF, SPAG17, CHRNB2, SORBS2, FAT2, MYL7, KCNQ4, MYO15B, JAM3, PPP2R2C, PARD6G, NOTCH1, SLC7A2, COL6A1, LTK, ACAT1, LURAP1L, TNS1, CTSK, COBLL1, DHRS3, FOXS1, ANKRD22, TMOD2, IL17B, RTL8B, TP73, ARHGAP45, LDHA, INPP1, GTF2IRD2B, TGM2, SOX4, IL1RAP, GJC2, COL11A2, PCDHGA6, PRKX, SYTL1, SKA1, DOCK2, L3MBTL4, HAUS1, MCF2L, CALHM2, RSKR, PLK3, TMEM229B, HAS3, MUC15, OLFM3, SLC18A3, NTN4, SERPINB5, GDPD3, FGFR2, LRRN3, DAPK2, DDIT4, ADRA1B, EPHA4, GRAMD1C, PSD3, SLC13A3, SCARA5, KRT15, MAP10, ETV5, PDGFRB, SCNN1G, SYDE1, PCDHB13, ETV1, MAOA, SERPING1, KCNE1, TYMP, HS6ST1, PBX4, TPRG1L, PGPEP1, PPP1R26, IGSF9B, CDK14, SLK, ISM1, C2orf81, FOXJ1, NFASC, CACNB1, NECTIN1, GALNT3, RDX, PLCB2, GBE1, MOCOS, NEDD1, DOK3, NRBP2, PDK4, PITX2, SMPDL3B, NRARP, TRAF3IP2, ABAT, SLC15A3, CLIC3, RAD18, CTSV, WNT11, PRKG2, SLC38A4, NOTCH3, ABLIM1, MED12L, PCDHGB1, CYYR1, ILDR2, CDC42EP2, OXCT1, PLXDC2, HDAC5, FOS, LGALS9C, APPL1, LOXL4, KIF7, HAPLN3, ZFP36L1, ODAPH, SCIN, AMY2B, LRRC8D, RCBTB2, FBXL14, VAV2, ERG, TACC2, NDC80, CCR5, CCN4, SPTLC3, GAS6, JUN, TMC5, FBLN5, SPP1, HOXA9, IL11, SAMD10, ALDH3A1, ATP8A1, PRSS21, TUBB3, S100A3, TNFSF9, C1QL4, GLTP, ZNF257, PODXL2, ADGRG1, ARMCX1, SDC2, DENND2B, SRPK3, HES7, F2R, NECAB1, CLUL1, CLCN3, ADAMTS3, RNASEL, TPD52, RAD51AP1, CCNB2, A4GALT, PDLIM7, HOXC8, S100A9, PARD3B, GXYLT2, RPS6KL1, KIF20B, EFS, NTN5, CBLN2, C1QTNF6, ARHGAP18, GNG11, ZNF99, CP, TMEM198, ARHGAP30, CALHM3, CCDC69, DENND11, MIMS1, SASH1, PLXDC1, CRYGS, PEAR1, RPAP3, ZNF25, IFT172, DLX5, SLC22A5, KCTD8, TNFAIP2, PLEKHG4B, DPP10, ZNF704, PRR11, ARRDC4, RAB6D, PTPN13, PXN, ADAMTSL1, SH3TC2, CRISPLD1, SPAG1, OVCH2, NFATC4, SLC13A5, NPIPB15, MAF, LIX1, PROM1, SESN1, IGF2, GJB4, IL20RB, HLA-DQA2, STEAP3, IL27RA, PFKFB4, NFATC2, SULF2, SFN, CD38, PGF, CALCR, GPR20, PCSK5, COL9A2, IDO1, IL1B, ACER3, TCN2, COL15A1, ARHGAP22, PPT2, FABP3, RP1L1, B3GNT8, PCDHA1, GPR68, PCDHAC2, LPXN, MAGEA4, YPEL1, SYNPO2, ALDH1A3, KPNA2, SARM1, INPP5D, CTNNAL1, FGGY, FBN3, MSX2, ECEL1, JARID2, CLDN1, PRKCH, CXADR, PPP4R4, SSBP3, CDCA2, MVP, NR2E1, COL25A1, SLC35F5, CMYA5, GFI1, ENTREP1, NBPF3, MYADM, DGKA, PLEKHH2, ELFN1, PALLD, SNCAIP, APOBEC3A, GALNT18, TENM4, DLGAP1, HCK, FLNB, SHROOM3, TBC1D2, DPH3, LYST, HYKK, KLF12, RARG, TRPM8, SH3BGRL2, PPDPF, PGK1, RGS6, GSTA4, AGFG1, OVOL2, LYPD3, ITGA7, GNB4, JMJD7, MUC1, HLA-G, SPTBN4, ERVMER34-1, KRTDAP, DNAJB5, PI3, CCL2, RABGAP1L, PCNX2, A2M, MAPT, ZDBF2, SERPINF1, CAPN11, RGS5, CLSTN2, SLCO1B3, CFAP57, LRRC37A3, KRT18, MAGEA6, RASAL1, C2, RBP1, PIGZ, PPTC7, ARHGEF25, CCDC81, EEF1A2, L3MBTL3, CD96, CYP2W1, PRRX2, FOXO1, NFKBIZ, FBXO8, HSPA2, TOM1, ADAMTS5, CELSR2, STARD9, AGPAT4, PDK1, CFAP99, PCDHB11, PCDHB12, ARL14, WSCD2, ANLN, TRIM46, MTMR7, CHRNA6, PNMA6A, HOMER3, MAGEH1, MSI1, NPW, BACE2, H1-2, RASEF, LYG1, MARVELD3, BGN, STMN3, CTSH, CARD16, TBX3, FOXO4, LRRN2, ITGB7, PTPN2, RBM24, HOXA4, CHMP2B, DSC1, HSD3B7, ACSL3, GAREM1, SERPINI1, GPR160, ANAPC4, DNMT3A, TMEM64, KCNC4, PCDHGC3, BMPR1B, PTCHD4, TUBB4A, TIMP2, ARHGAP44, LMO4, OIP5, INPP4B, GSTA3, PIR, CFTR, KREMEN1, RSPO3, NOS2, CHST13, PRRT4, SMIM20, PGLYRP4, GPC1, MFSD6L, PODNL1, CHI3L2, TRAF5, ALDH3B2, APCDD1L, PPOX, SAT1, DNASE1L1, KAZN, WASF1, S100A8, ESCO2, MGLL, ST14, ERCC6L, PRRT2, DYSF, GPAT3, ABHD16B, PUM3, CCNJL, EDNRB, OLA1, FADS3, HDAC9, RTL5, LMO7, ST7, BLNK, KLHL29, S1PR3, TMEM121, TRIM55, CASP10, LGMN, MTUS1, TNFSF15, CATSPERQ, BDKRB2, TBC1D8B, BTN2A2, WNT3, ADAM19, S100A7, SIX4, PSMB10, ASB4, PKDCC, FAM43A, CX3CL1, RAD54L2, EFEMP1, B4GALT5, TMEM255A, C1orf210, PHLDA1, LRRC70, KTN1, TMEFF2, GPR15LG, CYB5R1, NAP1L2, OVOL1, CADPS2, SNN, HES4, BTBD16, SDCBP, CHD7, PTGES, TSPAN13, CD200, TM4SF18, ADAMTS10, OGFRL1, BARX2, SLC6A6, THBS1, KMO, ZCCHC4, COXFA4L3, NWD1, MATN2, ASAP3, FBXO2, SBSN, BRSK1, NCAM1, PIP5K1B, MB, ARL4D, GBP1, LRRC17, RGS2, ESPL1, FBXL7, ATP9A, GPLD1, ADGRB2, NOG, ZFP36L2, LUM, DHRS12, GSDMC, SLC16A4, PCDH19, EFEMP2, SPOCK1, CYRIA, LGALS3, AOX1, FAM184B, CD82, RASA4, MAFK, PLB1, CEP162, TMEM38A, LCA5, CENPI, PER3, EPGN, LCORL, SIL1, CCDC88C, JAKMIP3, UPP1, RAB31, EVPL, VWA1, SLC48A1, MOK, KRT9, ZHX2, SEMA3D, TMIGD2, DOC2A, NCEH1, TMEM132A, HSH2D, MEX3D, CRH, SUCNR1, MAPK10, RIMS4, NXPH3, MR1, PDE4D, EPHB3, SMIM10, DUSP16, PVRIG, CMKLR1, AKR1C3, HOXD10, SLC27A1, BCAS3, GALNT5, GLB1L2, NCAM2, FOXC2, PCDHGB2, KIF21A, UPK1B, CTSA, TC2N, CFAP251, SLC35F3, S100A7A, OTOL1, PRND, PLXNA2, SLC7A4, DOCK4, RXFP4, TIGD2, RUNX3, SLC4A3, ZSCAN5A, ARHGAP32, C13orf42, STON1, CNGB1, ABTB2, PDPN, TSC22D2, STOX2, UTRN, SLC14A1, SOX7, ADGRG2, NPL, SDC4, NBEA, GUCY1A2, SINHCAF, CST5, BNIPL, RAP2B, SAMD12, LRP2, B3GALT2, ASS1, KANK4, FANK1, DSG1, P2RX7, GCNT1, RCAN1, ACKR3, GTF2IRD2, TOP2A, MMP9, LIFR, RGMB, SHPRH, FKBP4, MIA, CACNB3, TMEM131L, ERFE, EDNRA, LAT2, MID1, RBBP8NL, IL15, ID1, SOCS1, C12orf42, KCNS1, SRGAP1, SLC38A5, PRTG, GRPEL1, EDN2, GAL3ST1, CNTNAP3, PXDN, CHAT, TLE3, S1PR5, FXYD3, AREG, SNX6, KIRREL2, AMER2, GDF11, TSPYL2, MFGE8, LRRC15, TRPA1, RASIP1, COL12A1, SATB1, EVL, RASD2, CD86, FLVCR2, EMID1, GPSM1, KLHDC7B, WHRN, CDC25A, MAP6, ADD3, PIWIL1, PELI2, CTSF, CFB, PRSS56, NPTXR, RNASE4, HTR1F, LY6H, SRRM3, EFHB, MTHFD2, CES1, LZTS3, IGSF11, AEBP1, DGKI, HCAR3, MN1, ARHGEF16, DCN, CIITA, NTF4, C8orf58, KLHL13, ART3, CD34, NEK6, SLC2A2, VWA5A, MSC, SLC16A6, BMP2, FUT1, LSAMP, GDF6, ADAMTS13, DNM3, CD44, ARHGEF3, RAB29, ACSL1, TYW1B, XDH, GABBR1, PSAPL1, DCAF16, IGFBP2, SERPINB2, GPRC5B, PIK3IP1, SLCO4C1, CYP39A1, MGARP, NCAPG, TRIML1, TRAIP, CNN1, KRT14, ROBO1, TRPV3, SLC35G1, SVIP, MYOT, LPCAT2, MIDN, CELSR1, BTNL9, DCAF1, MTAP, LCN2, GRID2IP, PSCA, ABI3BP, PACSIN3, KIF4A, SELENOP, RHOF, CHD3, FOXI1, EMX2, RNF144B, KIF14, WNT4, SGSM1, FUCA1, DHX15, TMEM54, CHCHD4, SLC44A3, DEFB1, YPEL3, PON2, PCDHGA11, TOM1L2, CEP76, KLK7, SACK1B, MFSD2A, CTSC, MYPOP, AIM2, TP53INP1, NMUR1, FXYD7, CD164L2, UTS2B, LARGE1, AKAP6, FILIP1L, CDH12, EMP1, GALNT2, ITPK1, KRT5, CALB1, ELMOD1, DDAH1, HOXA5, MICAL2, MAGEA8, PLEKHA6, PSD4, KLF8, PRICKLE2, NOP14, ASB9, KCNH3, PDZD2, WWC1, ENPP1, PNOC, SIRPB2, MAGEA10, TPST1, PPM1B, SPOCK2, RNF207, GAA, ZFP42, CAND2, GRHL2, CLDN11, HSPB1, DNMT1, ELOVL3, RBM44, LRP1B, OTUD6B, LOC728392, TAPBPL, CD70, GJB5, IFNLR1, FGG, KLK6, GBP4, DCLK2, FHDC1, CLDN8, ALG10B, DUSP6, ITGA8, MYO1H, UACA, LAMB3, ROR1, HOXC13, CEBPD, ABCA2, CHN2, HAND2, CPEB2, ABCG4, LYPD5, ACTG2, MMP10, FBXO32, ARID3B, MCTP2, WWC3, EFHD1, EPB41L1, ROBO2, TFPI, SLC16A14, CLSPN, GABARAPL1, CALN1, NDRG4, GINS3, ACAP3, RADIL, OSTN, SOX13, STEAP4, DEPP1, FIS1, FLRT2, NAP1L5, PLAAT4, SLC34A2, KRT17, LRRC73, ASAP1, CXCL11, PDGFRA, ACTA2, IZUMO4, ARFGEF3, VSTM2L, SLC2A5, SLC1A2, TRIML2, PCLO, SULF1, C3, ARHGAP11A, COL9A3, GLI1, SVEP1, ATP8B1, CCK, PLPP2, KCNIP3, KCTD9, SMAGP, DGKD, TANC2, STAMBPL1, PCDHAC1, EPCAM, BLOC1S4, SHF, NOXA1, PLEKHO1, FBXL8, LYAR, BIRC7, FAM43B, TACSTD2, PHYHD1, DENND5B, LRRIQ1, ZNF621, KIF18A, POGLUT2, SERPINB10, RAB38, RETREG1, CREG2, ZNF551, DPF1, SOHLH1, MTMR11, NGEF, DAB2IP, KCNAB2, RCOR2, CDH18, SERAC1, ERBB3, IBSP, SFTPD, MAGEA3, CDC42EP5, RASGEF1A, PYGB, CYP2U1, ARHGAP33, LIN28B, TGFB1, FANCB, KCNH7, TENT4B, RASSF2, SVIL, DLC1, CAMK2D, TNNI1, CD274, KIAA0513, MYL9, PIK3C2G, CD4, GALE, PRSS12, TNS2, MME, MITF, F12, DGKH, LRP1, ANXA1, MPZL2, OSGIN2, CST1, MAML3, TMEM168, RCN3, MGAT5B, ATXN7, COPZ2, CYP2S1, RNF138, WNT7A, BSPRY, KDM4D, CD40, PABIR3, ARHGAP12, CD2AP, UCHL1, RHOBTB1, CHRDL1, OTX1, MRC2, NEK4, MSS51, S1PR1, ERC2, AKR1C1, PDZK1, OTOGL, ZFP36, TNFRSF14, LGALS7, RBMS3, HSD17B2, PPP1R13B, NRP1, CHAC2, SSC5D, SCNN1B, PC, WASF3, FNDC3B, KNL1, THBS3, TP53I3, ARHGAP26, FLG, COL22A1, FOXO3, IL11RA, HPS3, STK38L, RND1, MLXIPL, SRD5A3, TFEC, FDX1, NET1, SLC52A1, DLG2, ZDHHC11, JAKMIP2, IQANK1, SPAAR, DTNB, RPS6KA2, MGP, GJB2, CRIM1, ACP7, FAT3, TET3, PAGE4, MEGF6, SCARB2, ALPK1, TMEM154, PRKAR2A, VAPA, TADA3, FOXN1, ACSS1, NHSL1, DRC11, NCAPD2, ANXA8, C3orf38, ARMH1, ATG16L1, USP37, ME2, SOCS6, PRRG4, UPK3B, AUTS2, CD14, LRP4, PAQR3, IL32, PLLP, SCARB1, TINCR, TENM3, HAND1, CEMIP, LAPTM5, C1orf74, IGSF1, MERTK, PTGER3, SGK1, PTHLH, NOS3, MTBP, FGB, SOX9, SERPINB13, SLITRK3, TLDC2, LYRM9, GRAMD2B, CATSPERT, GRK4, EXTL1, PIK3C2B, SLC8B1, KIF15, BMPER, SYK, FXYD1, CHAF1A, CES4A, MAPK15, MBNL2, ZC3H12C, CCDC74B, MYCN, BEND7, GREB1L
Column: 41598_2021_83662_MOESM2_ESM.xlsx-Sheet1-Table_S1_Late_vs_early_PDX
Caption: vs. early passage PDXs, we found transcriptional upregulation of 796 genes (Fig. 4A, Table **S1**)  Supplementary Information 2

Paper: PMC7907272 (part 2 of 2)
